Paper: PMC5773596
Source: Rummagene, which extracts columns of genes from supplementary tables. Genes are given as human symbols even where the study used another organism, and not in the table's order.

Column: 41467_2017_1995_MOESM8_ESM.xlsx-Tabelle1-Gene
Caption: with reduced insulin sensitivity (HOMA-IR, p = 8.8 × 10−5; ISI Matsuda, p = **6**)  Supplementary Data 6
Genes (37): AARD BIVM C14orf119 C19orf38 C19orf81 C20orf144 C9orf43 CCDC122 CCDC159 CCDC18 CCDC77 CFAP299 CFAP69 CIMIP6 CLDN34 CNBD1 DNAAF9 ESPNL FAM151B FAM53B FBXL16 FBXO16 FBXO44 IQCE KICS2 LYPD6B MEAK7 MIMS1 NRDE2 PCNX3 PIERCE1 PRPF31 RTBDN SAXO5 SPMIP2 TMEM108 TPGS2

Column: 41467_2017_1995_MOESM5_ESM.xlsx-candidate_gene_list-Candidate_gene_symbol
Caption: genes to estimate the rate of false-negative discoveries in our project (see Supplementary Data **3**)  Supplementary Data 3
Genes (613): AACS ABCA7 ABCC8 ABCD2 ABCG5 ABHD5 ACACA ACACB ACADVL ACAT2 ACE ACLY ACP1 ACSM2B ACSM3 ACTN3 ADAM12 ADAMTS1 ADAMTS9 ADCY5 ADCYAP1 ADIPOQ ADIPOR1 ADIPOR2 ADRA1B ADRA2A ADRB1 ADRB2 ADRB3 AEBP1 AGER AGPAT2 AGRP AGT AHSG ALMS1 ALOX5AP AMPD1 ANKRD26 ANKRD55 AP3S2 APCS APOA1 APOA2 APOA5 APOC3 APOD APOE APP AQP7 AR ARAP1 ARL15 ARL6 ASAH1 ASIP ATF6 ATP1A2 ATRN AURKB AZGP1 BATF BBS1 BBS2 BBS4 BBS5 BBS7 BBS9 BCAR1 BCL11A BCL2 BDNF BHLHE40 BLK BRS3 BSCL2 C1QTNF1 C2CD4A C2CD4B CAMK1D CAPN10 CARTPT CASQ1 CAV1 CAV3 CCDC63 CCK CCKAR CCL2 CCN1 CCND2 CD200R1 CDC123 CDK4 CDKAL1 CDKN2A CDKN2B CEBPA CEBPD CEL CENPW CFD CHM CHRM2 CIDEA CIDEC CILP2 CLOCK CLPS CNR1 CNTF CNTFR CNTNAP2 COBLL1 COL1A1 COL8A2 COMT CORIN CPD CPE CPT1A CPT1B CPT1C CPT2 CREBBP CRHR1 CRHR2 CRP CRTC1 CSF2 CTSS CXCL14 CYB5R4 CYP11B2 CYP19A1 CYP2D6 CYP7A1 DACT1 DCN DDHD1 DDI2 DGAT1 DGAT2 DGKB DIO1 DLK1 DNER DPP4 DRD2 DRD3 DRD4 DUSP8 DUSP9 EBF1 EBF2 ELOVL3 ELOVL6 ENHO ENPP1 ESD ESR1 ESR2 ESRRA ESRRB ESRRG EXOC4 FAAH FABP1 FABP2 FABP4 FADS1 FADS2 FAF1 FASN FBP1 FFAR1 FGF19 FGF21 FGFR3 FITM2 FLNA FMR1 FNTA FOSB FOXA2 FOXC2 FOXG1 FOXO1 FOXP3 FOXS1 FSHR FTO FXYD4 GAA GABRG3 GAD2 GAL GALP GALR2 GAMT GAS6 GAST GATA4 GATA6 GATAD2A GCC1 GCK GCKR GDF3 GFPT1 GFRA2 GH1 GHRH GHRHR GHRL GHSR GIP GIPR GLIS3 GLO1 GLP1R GNB3 GNG3 GOLGA7 GPAM GPC1 GPC3 GPC4 GPD2 GPHB5 GPR35 GPSM1 GPX1 GRB14 GRK5 GRM5 GRM8 GSK3B GSTK1 GYPA GYS1 H6PD HCAR2 HCRT HDC HECTD4 HEXB HLA-B HMG20A HMGA1 HMGA2 HNF1A HNF1B HNF4A HP HPD HPGD HRH1 HRH3 HSD11B1 HSD3B1 HSPA1A HSPA1B HTR1B HTR1D HTR2C ICAM1 IDE IDH1 IDI1 IER3IP1 IFRD1 IGF1 IGF2 IGF2BP2 IGFBP1 IGFBP5 IGFBP6 IL15RA IL1A IL1B IL6 IL6R INPPL1 INS INSIG2 INSR IRS1 IRS2 JAZF1 KCNA3 KCNJ11 KCNK16 KCNQ1 KDM3A KEL KISS1 KL KLF11 KLF14 KLF15 KLF2 KLF3 KLF5 KLF7 KLHL42 LAMA1 LCN2 LDLR LEP LEPR LEPROTL1 LGR5 LHB LIPA LIPC LIPE LMNA LPIN1 LPIN2 LPL LPP LRCH4 LRGUK LRPAP1 LTA LYPLAL1 MACF1 MAEA MAGEL2 MAOA MAPK3 MAPK8IP1 MC3R MC4R MC5R MCHR1 MCTP2 MECP2 MED1 MED12 MEN1 MEST MKKS MKRN3 MLXIPL MMP11 MMP19 MMP2 MMP9 MNX1 MOB2 MPHOSPH9 MSTN MT1A MTHFR MTM1 MTMR3 MTNR1B MTPAP MTTP NAMPT NCOA3 NCOR2 NDN NEUROD1 NEUROG3 NHLH2 NKX2-2 NMB NMU NMUR2 NOC3L NOS2 NOS3 NOTCH2 NPB NPFFR2 NPR3 NPY NPY1R NPY2R NPY5R NR0B2 NR1I2 NR1I3 NR3C1 NR4A1 NR4A3 NRF1 NRIP1 NTRK2 NTSR1 NUCB2 OFD1 OPRM1 ORM1 OSBPL6 PAM PARD6A PARP1 PAX4 PAX5 PAX6 PCBD1 PCK2 PCSK1N PCSK2 PDX1 PEG10 PEG3 PEMT PEPD PER2 PFKFB3 PFKP PGK1 PGM1 PGR PHF6 PIK3CB PIK3R1 PIP4K2B PKLR PLA2G1B PLAUR PLIN1 PLSCR1 PLSCR3 PMCH PMM2 PNMT PNPLA2 PNPLA3 PNRC2 POMC PON1 PON2 POR POU3F4 POU5F1 PPARA PPARD PPARG PPARGC1A PPARGC1B PPFIBP1 PPIP5K2 PPP1R3A PPP1R3C PPP3CA PPY PRC1 PRDM16 PRKAG3 PRKAR1A PROP1 PROX1 PSMD6 PTEN PTF1A PTGDS PTGS1 PTGS2 PTN PTPN1 PTPN11 PTPRD PTPRF PTTG1 PTX3 PYY R3HDML RAI1 RARRES2 RASGRF1 RASGRP1 RBM43 RBMS1 RBP4 RBP5 REN RETN RETNLB RFX6 RND3 RPS6KA3 RPS6KB1 RREB1 RUNX1T1 RXRG SALL1 SCARB1 SCD SCD5 SCG3 SCG5 SDC3 SELE SERPINA6 SERPINE1 SERPINF1 SFRP1 SGCG SGK1 SH2B1 SHBG SIM1 SIRPA SIRT1 SIRT2 SLC10A2 SLC16A11 SLC16A13 SLC27A2 SLC2A1 SLC2A2 SLC2A4 SLC30A8 SLC6A1 SLC6A14 SLC6A3 SLC6A4 SLC7A5 SNAI2 SNRPN SOAT1 SOAT2 SOCS3 SORBS1 SOX8 SPARC SPRY2 SPTLC1 SQLE SRA1 SREBF1 SREBF2 SRR SSR1 ST6GAL1 STAT3 STAT5B STK25 STX1A STX7 TAGLN TAS1R1 TAS1R2 TAS2R38 TBC1D1 TBC1D4 TBX3 TCF19 TCF7L2 TGFB1 TH THADA THRA THRB TIMP1 TKT TLE1 TLE4 TLR4 TM6SF2 TMEM154 TMEM163 TNF TNFRSF1B TNMD TOP2B TP53INP1 TPH2 TRMT10A TSHR TSN TSPAN8 TTC8 TUB TULP2 TXNIP TYRP1 UBE2E2 UBL5 UBR1 UCN3 UCP1 UCP2 UCP3 UNC5C UQCRC1 VDR VGF VLDLR VPS13B VPS13C VPS26A VSX1 WAC WARS1 WFS1 WNT4 WNT5A WT1 XBP1 ZBED3 ZBTB7A ZFAND3 ZFAND6 ZFP36 ZMIZ1 ZNF385A
